Paper: PMC11995611
Source: Rummagene, which extracts columns of genes from supplementary tables. Genes are given as human symbols even where the study used another organism, and not in the table's order.

Column: 12935_2025_3779_MOESM3_ESM.docx-0-Genes
Genes (11): FGFBP2 GAPDH GZMB GZMH IKZF3 IL2RB KLRB1 KLRC2 RHOF RUNX3 STAT4
